Paper: PMC4786749
Source: Rummagene, which extracts columns of genes from supplementary tables. Genes are given as human symbols even where the study used another organism, and not in the table's order.

Column: ncomms10774-s4.xlsx-Sheet1-SYMBOL; ncomms10774-s7.xlsx-Sheet1-SYMBOL; ncomms10774-s6.xlsx-Sheet1-SYMBOL; ncomms10774-s5.xlsx-Sheet1-SYMBOL; ncomms10774-s3.xlsx-Sheet1-SYMBOL
Caption: Supplementary Data 2List of growth factor in wk 11 left ventricle
Genes (374): ADAM10, AIF1, AMH, ANGPT1, ANGPT2, ANGPTL1, ANGPTL2, ANGPTL4, ANXA2, APOE, AQP1, AREG, ARTN, ATRN, AVP, BAG1, BAMBI, BCL2L2, BDNF, BEX1, BGLAP, BGN, BMP1, BMP10, BMP2, BMP3, BMP4, BMP5, BMP6, BMP7, BTC, CALCA, CALM1, CCL1, CCL11, CCL13, CCL16, CCL19, CCL2, CCL21, CCL23, CCL24, CCL25, CCL26, CCL27, CCL3, CCL4, CCL5, CCL8, CCN2, CEACAM21, CEACAM3, CELSR2, CER1, CERT1, CFC1, CGA, CGB1, CGB2, CHRD, CKLF, CLEC11A, CMTM2, CMTM3, CMTM4, CMTM5, CMTM6, CMTM7, CMTM8, CNMD, CNTF, CNTNAP2, CNTNAP5, COL4A5, COL4A6, COL7A1, CRH, CRHBP, CRIPTO, CSF1, CSF3, CSH1, CSH2, CSHL1, CST1, CST11, CST2, CST6, CST7, CST9L, CSTA, CSTL1, CTSV, CXCL1, CXCL10, CXCL11, CXCL12, CXCL14, CXCL16, CXCL2, CXCL3, CXCL6, CXCL8, DAB2, DAND5, DIO2, DKK1, DKK2, DKK4, DLK1, DLL1, DLL4, DNER, DRC4, DTX2, DTX3, DVL1, EDF1, EDN1, EDN3, EDRF1, EFEMP1, EFEMP2, EFNB1, EGF, EMP1, ENG, EPO, EREG, ESM1, FBRS, FGF1, FGF10, FGF12, FGF13, FGF14, FGF16, FGF17, FGF18, FGF19, FGF22, FGF23, FGF3, FGF5, FGF8, FGF9, FLT3LG, FOXD1, FSCN1, FSD1L, FST, FSTL1, FSTL3, GAL, GAS1, GAS2, GAS2L1, GAS2L2, GAS6, GAS7, GAST, GCG, GDF10, GDF11, GDF15, GDF3, GDF5, GDF6, GDF7, GDF9, GDNF, GDPD2, GH1, GH2, GHITM, GIP, GLMN, GMFB, GNRH1, GPC4, GREM1, GREM2, GRN, GRP, HBEGF, HDGF, HDGFL1, HGF, IFI35, IFNA1, IFNA10, IFNA2, IFNA7, IFNA8, IFNE, IFNG, IFNL1, IFNL3, IFNW1, IGF1, IGF2, IGF2BP1, IGF2BP2, IGF2BP3, IGFALS, IGFBP2, IGFBP3, IGFBP4, IGFBP5, IGFBP6, IGFBP7, IGFL1, IGFL2, IL10, IL11, IL12A, IL12B, IL15, IL16, IL17C, IL17D, IL18, IL19, IL1A, IL1B, IL2, IL23A, IL24, IL25, IL26, IL36A, IL36B, IL36RN, IL37, IL4, IL6, IL7, INHA, INHBA, INHBB, INHBC, INHBE, INS, INSL3, ITGA11, ITGA2, ITGAE, ITGAL, ITGAX, ITGB1, JAG1, JAG2, JUP, KITLG, LAMA2, LAMA3, LAMA4, LAMA5, LAMB1, LAMB2, LAMB3, LAMC3, LEFTY1, LEFTY2, LHB, LIF, MBP, MDK, MFGE8, MIA, MIF, MKI67, MST1, NCAM1, NDN, NDRG4, NELL2, NEO1, NF1, NODAL, NPPA, NPPB, NRG1, NRG3, NRTN, NTF4, NTN1, NTN4, NTNG1, NTNG2, NTS, NUDT6, OGN, OSM, OSTF1, OTOG, PAPPA, PDAP1, PDGFA, PDGFB, PDGFC, PDGFD, PDYN, PECAM1, PF4, PLAT, PLXNA1, PMCH, POMC, POSTN, PXN, RHBDF1, SDC1, SDC4, SDF2, SDF2L1, SELPLG, SH2D3C, SHH, SORBS3, SPP1, SPRY1, SPRY2, SPRY3, SPRY4, SYT1, TAC3, TAC4, TEF, TFF1, TGFA, TGFB2, TGFB3, TGFBI, TGFBRAP1, TGIF2LX, TMEFF1, TMSB10, TMSB4X, TMSB4Y, TNC, TNF, TNFSF10, TNFSF11, TNFSF12, TNFSF13B, TNFSF14, TNFSF15, TNFSF4, TNFSF8, TP73, TRH, UMOD, VAV3, VEGFC, VEGFD, VIP, WNT1, WNT10B, WNT11, WNT16, WNT2, WNT2B, WNT3, WNT3A, WNT5A, WNT5B, WNT6, WNT7A, WNT7B, WNT8B, XCL1, ZFYVE9, ZPR1

Column: ncomms10774-s8.xlsx-Sheet1-SYMBOL
Caption: Supplementary Data 6List of growth factor receptor in ISL1 positive cells (above 1.2 fold)
Genes (46): ACVR2B, ADGRG5, ADGRV1, AXL, CALCR, CCR7, CSF1R, CSF2RA, EDNRA, EDNRB, EGFR, ERBB2, ERBB3, ESRRG, FGFR3, FGFR4, FZD2, GABRA5, GABRB3, GABRP, GFRA2, GHR, GPR19, GPR37, GRIN1, GRM8, GRPR, IFNLR1, KISS1R, LGR4, NPTN, P2RY2, PDGFRA, PTPRF, RARB, ROBO1, ROR1, ROR2, SFRP1, TACR2, TGFBR3, TMEM147, TNFRSF12A, TNFRSF18, TNFRSF19, TRAF5

Column: ncomms10774-s11.xlsx-Sheet1-Gene
Caption: Supplementary Data 9List of primer sequences
Genes (15): GATA4, GJA1, ISL1, KDR, MEF2C, MESP1, MYH11, NANOG, NKX2-5, PECAM1, SOX2, TAGLN, TBX5, TNNT2, VWF

Column: ncomms10774-s9.xlsx-Sheet1-Growth_factor
Caption: Supplementary Data 7List of growth factor-receptor interaction pairs
Genes (8): CALM1, EDN1, GAS6, PDGFA, TGFB2, TNC, WNT5A, ZPR1

Column: ncomms10774-s9.xlsx-Sheet1-Receptor
Caption: Supplementary Data 7List of growth factor-receptor interaction pairs
Genes (9): AXL, CALCR, EDNRA, EDNRB, EGFR, ESRRG, PDGFRA, ROR2, TGFBR3
